Source: Rummagene, which extracts columns of genes from supplementary tables. Genes are given as human symbols even where the study used another organism, and not in the table's order.

Genes (8): LOXL1, FBN1, MMP9, ELN, ACTB, MMP2, ELANE, LOX
Column: jcm-14-05220.nxml-Table_1-Target_Gene

Paper: PMC12347330
